Paper: PMC3737263
Source: Rummagene, which extracts columns of genes from supplementary tables. Genes are given as human symbols even where the study used another organism, and not in the table's order.

Column: pone.0070903.s003.xlsx-Sheet1-Table_S2_Primers_for_candidate_genes; pone.0070903.s005.xlsx-Sheet1-Table_S4_The_results_of_the_candidate_gene_sequencing
Caption: DNA. 5% dimethyl sulfoxide (DMSO) and additional MgCl2 was added according to supplemental data (**Table S2**)  Primers used for sequencing of the coding regions and flanking splice sites of candidate genes.(XLSX)  Click here for additional data file
Genes (5): FBXO33, LRFN5, MIA2, PNN, TRAPPC6B
